Paper: PMC5824368
Gene lists read by software from the paper's tables and supplementary files (Rummagene). Names were converted to human gene symbols, whatever the organism studied; row order is not kept.

Column: JCMM-22-1840.nxml--Genes
Caption: The expression of OCT4, NANOG, SOX2, KLF4, NOTCH, STAT**3**  Oligonucleotides used for RT‐PCR and qPCR analysis (F = forward; R = reverse)TGFATGFB1LIFIL1AIL1BIL4IL6IL10IL12TNFATNFR1TNFR2REX1SOX2STAT3NOTCHOCT4KLF4NANOGTUBβ3vWFCD31HPRT1
Genes (18): HPRT1 IL10 IL1A IL1B IL4 IL6 KLF4 LIF NANOG PECAM1 POU5F1 SOX2 STAT3 TGFA TGFB1 TNF TNFRSF1A TNFRSF1B
